Paper: PMC9403192
Gene lists read by software from the paper's tables and supplementary files (Rummagene). Names were converted to human gene symbols, whatever the organism studied; row order is not kept.

Column: DataSheet9.DOCX-0-Symbol
Caption: Click here for additional data file
Genes (19): BAG3 BLVRB DNAJB9 FTL HMOX1 HSPA13 HSPA4L HSPA5 HSPA9 MAFG MT1E MT1F MT1G MT1H MT1HL1 MT1M MT1X MT2A SQSTM1

Column: DataSheet9.DOCX-1-Symbol
Caption: Click here for additional data file
Genes (41): AGER APOL3 AXL C3AR1 CCL2 CCL7 CCRL2 CDO1 CHI3L1 CX3CL1 CXCL3 CYP26B1 FSTL1 HMGB2 HYAL1 IGFBP4 IL16 IL17RB IL17RC IL17RE IL36B IL36RN IL6 ITGB2 LOXL3 MYD88 NRROS PLA2G2A PLGRKT PTGER3 PTGER4 PTGFR SELP SPP1 TLR1 TLR4 TLR6 TNFRSF1B TNFSF10 TNIP1 ZNF580

Column: DataSheet9.DOCX-2-Symbol
Caption: Click here for additional data file
Genes (13): ADAM19 ADAMTS1 ADAMTS5 CTSC CTSD CTSL MMP13 MMP14 MMP15 MMP3 SERPINA3 SERPINB1 SERPINB9

Column: DataSheet9.DOCX-3-Symbol
Caption: Click here for additional data file
Genes (58): AGRN AGT ANGPT2 ANGPTL4 ANXA4 ASPN BMP5 CCN1 CCN3 COL10A1 COL11A1 COL12A1 COL1A1 COL1A2 COL21A1 COL27A1 COL2A1 COL3A1 COL4A1 COL5A1 COL5A2 COL5A3 COL7A1 COL8A1 DCN EFEMP1 EMILIN1 FBLN5 FBN1 FBN2 FGF1 GREM1 IBSP IGFBP7 LAMA1 LAMA3 LAMB1 LGALS1 LTBP2 LUM MATN3 MXRA5 NDP OGN OMD PODNL1 POSTN SCARA3 SDC2 SDC3 SLPI SRPX2 THBS1 THBS2 THSD4 TNC VCAN WNT5A

Column: DataSheet10.XLSX-opposite-Symbol
Caption: Click here for additional data file
Genes (97): ADGRG1 ADM ADM2 AHNAK2 AKR1C1 AKR1C3 ALDH1L2 ALDH6A1 ALOX12 AQP9 ARL4C ARRDC4 BAALC BASP1 BDH1 BNC2 CASTOR2 CBR3 CD22 CELSR1 CGNL1 CHAC1 CIMAP3 CNR1 CYGB DAPK1 DDIT4 DEPP1 DIP2C DIRAS3 DMPK EIF4EBP1 ENO2 FAM110B FHDC1 FZD10 GALNT12 GALNT17 GCAT GLI1 GRIN2C HK2 HOXA6 IL36RN ITGAX LAMA1 LXN MACROD1 MME MT1E MT1F MT1G MT1HL1 MT1M MT1X MT2A MTSS1 NAV2 NCMAP NR4A3 OBSCN PAG1 PAPPA2 PGPEP1 PHGDH PHLDA1 PKD2 PODXL PPARGC1A PPL PSAT1 PSD4 RGS4 RHBDF2 RORC RUBCNL S100A10 SLC19A3 SLC30A2 SLC43A3 SLC44A2 SLC6A9 SLC7A1 SLCO4A1 SPP1 SULT1C2 TENM4 THBS2 THSD4 TIPE3 TMEM132E TNFRSF1B TRANK1 UNC5B VEGFB VLDLR WNT7B

Column: DataSheet10.XLSX-similar-Symbol
Caption: Click here for additional data file
Genes (560): ABCA6 ABCB1 ABCC3 ABHD3 ACAP2 ACOT9 ACOX2 ADAMTS5 AGER AGPAT5 AGR2 AHR AK3 AMDHD2 AMOTL2 ANAPC15 ANGPT2 ANGPTL4 ANK2 ANKH ANOS1 AOC2 AOC3 AP1AR AP5Z1 APOBEC3G APOO ARHGAP33 ARHGAP42 ARHGAP5 ARHGEF40 ARL8B ARMCX6 ARRDC3 ASPH ASPN ATF3 ATG14 ATG2A ATOH8 ATP5F1D ATP6V0B ATP6V0D1 ATP6V1A ATP6V1B2 ATP6V1C1 ATP6V1H AVIL B3GALT2 B4GAT1 BCL2L11 BCL3 BCL7A BMAL2 BOC BOLA3 BTN2A2 BZW1 C1R C1orf122 C3AR1 C8orf88 C9orf72 CAV2 CAVIN3 CBFA2T2 CCDC102A CCDC126 CCDC28A CCL7 CCN1 CCNB1 CCSAP CD300E CD302 CD34 CD46 CDC14B CDC6 CDCA4 CDKN2A CDYL CHAF1A CHDH CHEK2 CHKA CITED2 CKS2 CLDN1 CLEC18A CLEC18B CLN3 CLN8 CLTCL1 CNNM4 CNOT12 CNST COA7 COL11A1 COL1A1 COL1A2 COL2A1 COL3A1 COL5A2 COL8A1 COLEC10 COQ2 CP CPEB1 CRYBG1 CTH CTNS CTSC CTSK CUBN CYP26B1 CYSLTR1 DAAM1 DCTN3 DDAH1 DDX28 DERL3 DGKG DHCR24 DHCR7 DHRS13 DHRS4L2 DIO2 DIP2B DISC1 DNAJB9 DNAJC22 DNASE1L1 DOK1 DPYD DPYSL2 DSP DUS4L-BCAP29 DUSP6 DVL2 DYNC1I1 ECE1 ECM2 EEIG1 EEPD1 EFR3B EGR1 EGR3 EHD1 EHF EIF2AK3 EIF5A2 ENPP1 EPB41 ERBB2 ERG28 ERO1B EVA1A FAAP20 FADS2 FAM227A FBLN5 FBN1 FBXO45 FBXO9 FDPS FEN1 FGF13 FGF2 FGF7 FILIP1 FJX1 FKBP4 FLOT2 FMR1 FNDC11 FOS FOSB FOXD2 FOXK1 FOXO1 FRMD4B FSTL1 FZD5 GABRA4 GADD45A GADD45B GADD45GIP1 GALM GALNT18 GALNT4 GALNT9 GBP1 GBP3 GCNT3 GDF11 GGCX GGT7 GHRL GK GLMP GLT8D2 GLUL GNA13 GNAI1 GPAT3 GPATCH11 GPR146 GPR88 GPRC5A GPRC5B GRHL1 GSDMD GSTT2B GULP1 GZF1 H2AC25 H2BC26 HAL HAO1 HAPSTR1 HBP1 HECA HECW1 HERC5 HES1 HMGB3 HMGCR HNMT HNRNPH2 HR HRCT1 HS3ST3B1 HSDL1 HSPA4L HSPA9 HSPBAP1 HTR2A HYAL1 IBSP IFNAR2 IFRD1 IKBKE IL16 IL17RB IL17RC IL17RE IL27RA INPP5A IPMK IRAK3 IRF2BPL IRX3 ISYNA1 ITM2A JAG2 JAK2 JOSD1 KCMF1 KCNAB2 KCNE4 KCTD7 KDM3A KHDRBS3 KIAA0040 KIAA0513 KIAA1217 KIAA1958 KIF21A KLF8 KLHL21 KRT16 KYNU LCAT LCORL LDHA LDLR LFNG LHFPL2 LIPG LOXL1 LOXL2 LPAR4 LRRC37B LRRC8A LRRC8B LURAP1L MAD1L1 MAD2L1 MAFG MALL MAMLD1 MAP1A MAP1B MAP1LC3B MAP1LC3B2 MARCHF8 MC1R MCC MCOLN1 MCOLN3 MDFI MEOX2 MERTK MGAT4B MIA2 MINDY1 MKNK2 MKRN1 MMP24OS MOB3B MOGS MRGBP MRPS24 MSMO1 MT-ATP6 MT-ATP8 MT-CO3 MT-CYB MT-ND3 MT-ND4 MT-ND4L MT-ND5 MTUS1 MVD MVK MYBL1 MYO15A MYO1B NCR3LG1 NDC1 NDRG4 NDUFA2 NDUFA3 NDUFAF8 NDUFB7 NEK8 NIM1K NKX3-2 NME4 NNMT NOTCH4 NPC1L1 NPEPL1 NPHP1 NR1D1 NR1D2 NRIP1 NRSN2 NSMCE2 NTHL1 NUPR1 NXPE2 NYNRIN OGN OLFML3 OSBPL5 OSBPL6 PAPSS1 PAQR3 PARP10 PCBP4 PDCD5 PDE7B PDGFRA PDGFRB PDLIM7 PDP2 PEA15 PELI2 PEX13 PEX5L PFKFB4 PHKG1 PI3 PIAS2 PIM2 PIP4P1 PIP4P2 PKDCC PLA2G2A PLEKHA7 PLEKHB2 PLEKHN1 PLSCR1 PLXNB1 PMP22 POLR3G POMGNT1 PPM1K PPP1R35 PPP1R3D PPP1R3E PPP3R1 PPT2 PRDM10 PRDX2 PREX1 PROSER2 PRRX1 PRSS23 PRTFDC1 PRXL2B PTGER3 PTGER4 PTPRE PTRH1 PTTG1IP PXYLP1 PYCR3 RAB13 RAB37 RACGAP1 RAET1L RAP1GAP RASSF4 RBM15 RBM27 RBM43 RBMS2 RBMS3 RCL1 RELT REP15 RETREG2 REX1BD RFLNA RFXANK RFXAP RHOB RIMOC1 RNF38 RORA RPP25 RTN4RL1 S100A13 SANBR SBK3 SCARB1 SCARF2 SCD SCIN SCO2 SDC3 SEC14L2 SELENBP1 SH3TC2 SHC4 SHROOM2 SHROOM3 SIX4 SLBP SLC14A1 SLC15A4 SLC19A2 SLC22A4 SLC25A12 SLC26A6 SLC2A6 SLC31A1 SLC38A10 SLC3A2 SLC66A1 SLCO5A1 SLIT2 SLPI SMAD3 SMCR8 SMPDL3A SMTN SNORC SNRNP70 SOCS3 SOX17 SPACA6 SPACA9 SPAG9 SPOPL SPSB4 SQLE SRD5A3 SRGAP2B ST3GAL3 STARD13 STK38L STX3 SUCO SV2A SWT1 SYNPO SYNPO2 TAC1 TAFA3 TANC1 TANGO2 TBC1D15 TCF7 TCHP TENT5A TENT5B TENT5C TFAP4 THAP8 THYN1 TIMELESS TM4SF1 TMEM192 TMEM200B TMEM39B TMEM60 TMEM65 TMOD1 TNFRSF11B TNFRSF9 TNFSF10 TNFSF13 TNIK TOB1 TP53I13 TP53INP2 TP63 TRAF3IP3 TRIM14 TRIM6 TSPAN32 TSPAN6 TTC39A TUBGCP5 TUFT1 TXNIP UHRF1 ULBP1 USP31 USP53 VAMP5 VMA12 VPS18 VWC2 WASHC2A WASHC2C WDHD1 WFDC2 WNK3 WWP1 WWP2 YOD1 ZBTB10 ZBTB16 ZDHHC14 ZFP28 ZFP37 ZMYM6 ZNF16 ZNF354A ZNF354B ZNF471 ZNF608 ZNF622 ZNF662 ZNF703

Column: DataSheet10.XLSX-CL2_driven-Symbol
Caption: Click here for additional data file
Genes (364): ABCA13 ABI3BP ACCS ACO1 ACSL4 ADAMTS13 ADAMTS6 ADD3 ADGRG2 AGRN AHNAK AJUBA ALAS1 ANTXR2 APOBEC3C ARL6IP5 ARSA ASS1 ATG7 ATP5MC1 AXL BAG2 BAG3 BCL9L BLVRB BMP1 BPHL BRSK1 C1GALT1 C1RL C3 CABIN1 CACHD1 CALD1 CAMLG CC2D2A CCDC159 CCL2 CCM2 CCN6 CD38 CD4 CDC42EP5 CDKN2B CDR2 CERCAM CFAP418 CFB CHI3L1 CHI3L2 CIMAP1B CLIP4 CNPPD1 COL12A1 COL27A1 COL5A1 COL5A3 COL6A1 COL7A1 COLGALT2 COQ4 COX7A1 CPAMD8 CRIM1 CRIP2 CRTC2 CTDSP1 CX3CL1 CXCL3 CYB5R2 CYB5R3 CYBA DBF4 DCN DCP2 DIO3 DIPK1A DMKN DNAJC4 DRAP1 DYNC2I2 ECRG4 EFEMP1 EFEMP2 EFNB2 EGFR EMP1 ENC1 ENSA EPAS1 EPHB2 EPS8L2 ERGIC1 ESM1 EXOC8 FAM180A FBN2 FBXL20 FGF1 FIBIN FIBP FLYWCH1 FNDC4 FSCN1 FTL FZD1 GALK1 GALNT2 GGT5 GHITM GLB1L3 GLDN GLI2 GLIPR1 GLP2R GMDS GNG11 GOLPH3 GPC1 GSAP GSTK1 GSTT2 GTF2I GXYLT1 HACD3 HGSNAT HMGA2 HMOX1 HSD11B1 ID4 IFI27L2 IFITM1 IFITM2 IFITM3 IGFBP4 IGFBP7 IGSF3 IKZF5 IL4R IL6 IL6R ILRUN INCENP ITGB2 ITGB8 IVD JAK3 JMJD8 JUP KIAA0319L KITLG KMT2E KSR1 LAMB1 LAMB3 LARP1B LCN2 LETM2 LGALS1 LIFR LIN54 LLGL1 LMF2 LNPK LNX1 LOXL3 LRP12 LSP1 LSS LTBP2 LUM LY96 MACC1 MAMDC4 MAN1A1 MAOB MAP2K3 MAPK11 MARCHF3 MATCAP1 MATN3 MCTP2 MCUR1 MDM2 ME3 MICU1 MKRN2 MMAB MMP13 MMP15 MMP3 MN1 MOB2 MPG MRC2 MRPL24 MTMR7 MUC1 MUL1 MXRA5 MXRA7 MXRA8 MYL6B NAV3 NBDY NDP NEGR1 NEK6 NFKB1 NFKB2 NHERF2 NHS NIBAN2 NPAT NQO2 NRBP2 NREP NT5E NTNG1 NTPCR OAS3 OGT OSER1 OTULIN P3H2 PARVA PBX2 PCDH1 PCDH18 PCDH9 PCSK1 PDCD1LG2 PDE1C PDZK1IP1 PENK PID1 PILRA PIN1 PITPNM2 PLA2R1 PLAC9 PLD1 PLEC PLGRKT PLIN2 PMEPA1 PNKD PODNL1 POR POSTN PPID PPOX PPP6R2 PPTC7 PRDM8 PRELP PRRX2 PTGFR PTPN14 PTPN2 PTPN22 PTPRD PTPRU PXDN PYGL QTRT1 RAB38 RAMP1 RBM24 RBMX RBP4 RELL1 RFK RHEB RNF14 RNF207 RRAS RSPRY1 RUNX1 S100A1 S100A2 S100A3 S100A4 S100A6 S100B SAA1 SAMD8 SBNO1 SCARA3 SCPEP1 SELENOM SEMA3C SEMA6D SERINC5 SERPINA6 SH2D1B SH3BGRL3 SH3RF2 SKIL SLC36A1 SLC6A6 SLC7A2 SMAD7 SMG8 SMIM13 SMOC1 SMYD2 SPTLC3 SQSTM1 SREBF2 SRGN SRPX2 STEAP1 STEAP2 STEAP4 STON2 STS SULF1 SULF2 SULT1C4 SYDE1 TADA3 TAPBP TBL1X TGFBI TKT TLE5 TMBIM1 TMEM129 TMEM132A TMEM140 TMSB10 TNC TNFSF11 TNFSF9 TNIP1 TOMM7 TPM2 TRAF3IP2 TRERF1 TRIM11 TRIOBP TUBB TYMP UBE2O UCN2 UXS1 VCAN VCPIP1 VEZT VIM WDR47 WDR54 WNK4 WNT5A ZBTB2 ZBTB21 ZCCHC24 ZFP36 ZMYND8 ZNF274 ZNF414 ZNF469 ZNF827

Column: DataSheet10.XLSX-BS50_driven-Symbol
Caption: Click here for additional data file
Genes (99): ABLIM3 ABTB2 ACVR1 ADAMTS1 AKIRIN2 ANXA2 ARHGAP10 ATP13A3 B3GNT5 BTBD3 CCND3 CCNG1 CDKL1 CEP250 CKAP5 CLCN7 CLDN23 CLIC6 CPEB3 CREBRF CTSD DCK DDIT3 DHRS3 DTNBP1 DTWD1 F2 FLCN FNIP1 FNIP2 FYB1 GARRE1 GDF15 GEM GNPDA1 GPNMB GREM1 GSTO1 HS1BP3 HSD17B14 INPP5F JMY KLHL24 LDAF1 LYST MCM2 MFHAS1 MT-CO2 MT-ND2 MT-ND6 MTDH MTSS2 MXI1 NEDD9 NEU1 NPC1 NT5DC3 OTUD1 PELI1 PFKFB2 PHLPP1 PLEKHF1 PLEKHM1 PLEKHM2 PON2 POP5 PPP1R15A PRKCZ RAB3IL1 RAB7A RABGAP1L RASD2 RASGEF1B RFLNB RRAGC SERTAD4 SH2D5 SHISA2 SLC17A5 SLC25A33 SLC26A11 SLC2A13 SLC38A7 SNN SNX8 TBC1D7 THSD7A TMEM38B TP53BP2 TPP1 TUBA1A UAP1L1 VGLL4 VPS37B WDR81 XPOT YPEL2 ZNF367 ZNF408

Column: DataSheet10.XLSX-enhance_CL2_BS50_vs_CL2-Symbol
Caption: Click here for additional data file
Genes (255): ABLIM3 ABTB2 ACOT9 ACSL4 ACVR1 ADAMTS1 ADAMTS5 AK3 AKIRIN2 AMDHD2 AMOTL2 ANGPT2 ANXA2 ARHGAP10 ARHGAP42 ARHGAP5 ARL8B ARMCX6 ARRDC3 ATP13A3 ATP6V0B ATP6V1B2 ATP6V1C1 ATP6V1H B3GNT5 BAG3 BCL2L11 BCL7A BOC BTBD3 C1RL CAV2 CBFA2T2 CCN1 CCND3 CCNG1 CD302 CDC7 CDCA4 CDYL CEP250 CITED2 CKAP5 CLCN7 CLDN23 CLIC6 CNNM4 COL3A1 COL5A2 CP CPEB3 CREBRF CTNS CTSC CTSD CYP26B1 DCK DDAH1 DHCR24 DHRS13 DIP2B DNAJB9 DPYD DPYSL2 DSP DTNBP1 DTWD1 DUS4L-BCAP29 DUSP6 DVL2 EEIG1 EFEMP1 EFR3B ENC1 ERG28 F2 FADS2 FBXO9 FDPS FGF13 FLCN FNIP1 FNIP2 FOXD2 FOXK1 FOXO1 FSTL1 FYB1 FZD5 GADD45A GADD45B GALNT9 GARRE1 GBP3 GCNT3 GDF15 GEM GLMP GLUL GNA13 GNPDA1 GPC1 GPNMB GREM1 GRHL1 GSTO1 GZF1 H2AC25 HAL HECW1 HES1 HMGCR HSD17B14 IBSP IL17RB IL6 INPP5A INPP5F JAG2 JAK2 KCNE4 KIAA0040 KIAA0513 KIAA1217 KLHL21 KLHL24 KRT16 LDAF1 LDLR LHFPL2 LPAR4 LRRC8A MAFG MAMLD1 MAN1A1 MARCHF3 MARCHF8 MCM2 MCOLN1 MEOX2 MFHAS1 MGAT4B MN1 MOB3B MRPS24 MSMO1 MT-ATP8 MT-CO2 MT-ND2 MT-ND3 MT-ND6 MTUS1 MXI1 MYO1B NCR3LG1 NDUFB1 NEDD9 NNMT NPC1 NR1D1 NRIP1 NT5DC3 NUPR1 OTUD1 PDCD5 PDE7B PDGFRA PDGFRB PEA15 PELI1 PFKFB2 PHLPP1 PIP4P1 PITPNM2 PLEKHM1 PLEKHM2 PMP22 PNKD PON2 POP5 PRKCZ PRRX1 PTPRE PXYLP1 RAB3IL1 RAB7A RABGAP1L RBM43 RBMS3 RCL1 RENBP RETREG2 RFLNB RORA RPP25 RRAGC SANBR SCD SCIN SEMA3C SH3TC2 SHISA2 SIX4 SLC15A4 SLC17A5 SLC25A33 SLC26A11 SLC2A13 SLC38A7 SLC3A2 SLC66A1 SLIT2 SMAD3 SMCR8 SMTN SNN SPAG9 SRD5A3 STARD13 STK38L STX3 TANC1 TCF7 TCHP THAP8 THSD7A TIMELESS TM4SF1 TMOD1 TNFRSF9 TNFSF10 TOB1 TP53BP2 TPM2 TPP1 TRAF3IP3 TSPAN6 TUBA1A TXNIP UAP1L1 USP31 USP53 VGLL4 VPS18 VPS37B WASHC2A WASHC2C WDR81 YPEL2 ZBTB16 ZNF367 ZNF408 ZNF469 ZNF608 ZNF69

Column: DataSheet10.XLSX-enhance_CL2_BS50_vs_BS50-Symbol
Caption: Click here for additional data file
Genes (613): ABCA13 ABCA6 ABCC3 ABHD3 ABI3BP ACCS ACO1 ACOT9 ACSL4 ADAMTS13 ADAMTS5 ADAMTS6 ADD3 ADGRG2 AGPAT5 AGRN AHR AJUBA AK3 ALAS1 AMDHD2 AMOTL2 ANAPC15 ANGPT2 ANOS1 ANTXR2 ANXA2 AOC2 AP5Z1 APOBEC3C ARHGAP42 ARHGAP5 ARHGEF40 ARL6IP5 ARL8B ARRDC3 ARSA ASPH ASS1 ATF3 ATG2A ATG7 ATP5MC1 ATP6V0B ATP6V0D1 ATP6V1C1 AXL BAG3 BCL2L11 BCL3 BCL9L BLVRB BMP1 BOC BOLA3 BTN2A2 BZW1 C1GALT1 C1R C1RL C3 C3AR1 C8orf88 CACHD1 CALD1 CAMLG CAV2 CAVIN3 CBFA2T2 CC2D2A CCDC102A CCDC159 CCL2 CCL7 CCN6 CCSAP CD300E CD302 CD38 CD46 CDC42EP5 CDKN2B CDR2 CDYL CERCAM CFAP418 CFB CHAF1A CHDH CHI3L1 CHI3L2 CIMAP1B CKS2 CLIP4 CLN8 CNNM4 CNOT12 CNPPD1 CNST COA7 COL11A1 COL12A1 COL1A2 COL27A1 COL3A1 COL5A1 COL5A2 COL5A3 COL7A1 COLGALT2 COQ4 COX7A1 CP CPAMD8 CRIM1 CRIP2 CRTC2 CTDSP1 CTSC CTSK CX3CL1 CXCL3 CYB5R2 CYB5R3 CYBA CYP26B1 CYSLTR1 DAAM1 DBF4 DCN DHCR7 DIO2 DIO3 DIP2B DIPK1A DISC1 DMKN DNAJC4 DPYSL2 DRAP1 DUSP6 ECE1 ECM2 ECRG4 EEPD1 EFEMP1 EFEMP2 EFNB2 EGFR EGR1 EHD1 EHF EMP1 ENC1 ENPP1 ENSA EPAS1 EPHB2 EPS8L2 ERGIC1 ESM1 EVA1A EXOC8 FAM180A FBN1 FBN2 FBXL20 FBXO9 FDPS FGF1 FGF2 FGF7 FIBIN FIBP FILIP1 FJX1 FLOT2 FLYWCH1 FNDC4 FOXK1 FOXO1 FSCN1 FSTL1 FTL FZD1 FZD5 GABRA4 GADD45B GALNT18 GALNT2 GALNT9 GBP1 GBP3 GGT5 GGT7 GHITM GLB1L3 GLDN GLIPR1 GLMP GLP2R GLT8D2 GMDS GNG11 GOLPH3 GPAT3 GPATCH11 GPC1 GPR88 GPRC5A GPRC5B GSAP GSTK1 GTF2I GULP1 GXYLT1 GZF1 H2AC25 HACD3 HAL HAPSTR1 HBP1 HECA HECW1 HERC5 HGSNAT HMGA2 HMGCR HMOX1 HNMT HS3ST3B1 HSD11B1 HSPBAP1 HTR2A HYAL1 IBSP ID4 IFI27L2 IFITM1 IFITM2 IFITM3 IFNAR2 IGFBP4 IGFBP7 IGSF3 IL17RB IL17RC IL4R IL6 IL6R ILRUN INCENP INPP5A INPP5F IRAK3 IRF2BPL IRX3 ITGB2 ITGB8 IVD JAG2 JAK2 JAK3 JMJD8 JOSD1 JUP KCMF1 KCNE4 KDM3A KIAA0040 KIAA0319L KIAA0513 KIAA1217 KITLG KLHL21 KMT2E KSR1 LAMB1 LAMB3 LARP1B LCN2 LDHA LDLR LETM2 LGALS1 LHFPL2 LIFR LIN54 LIPG LLGL1 LMF2 LNX1 LOXL2 LOXL3 LPAR4 LRP12 LRRC8A LSP1 LSS LTBP2 LUM LY96 MACC1 MAFG MALL MAMDC4 MAMLD1 MAN1A1 MAOB MAP1LC3B MAP2K3 MARCHF3 MARCHF8 MATCAP1 MATN3 MCC MCTP2 MCUR1 MDM2 MERTK MGAT4B MICU1 MKNK2 MKRN1 MKRN2 MMAB MMP13 MMP15 MMP24OS MMP3 MN1 MOB2 MOB3B MOGS MPG MRC2 MRPL24 MRPS24 MT-CYB MT-ND4 MT-ND4L MT-ND5 MTMR7 MUC1 MUL1 MVD MVK MXRA5 MXRA7 MXRA8 MYL6B MYO1B NAV3 NBDY NDP NDUFB1 NEGR1 NEK6 NFKB1 NFKB2 NHERF2 NHS NIBAN2 NNMT NPAT NPHP1 NQO2 NR1D1 NR1D2 NRBP2 NREP NRSN2 NT5E NTNG1 NTPCR NUPR1 NXPE2 NYNRIN OAS3 OGT OSBPL5 OSER1 OTULIN P3H2 PAPSS1 PARVA PBX2 PCDH1 PCDH18 PCDH9 PCSK1 PDCD1LG2 PDCD5 PDE1C PDE7B PDGFRA PDZK1IP1 PEA15 PELI2 PID1 PILRA PIM2 PIN1 PIP4P1 PITPNM2 PKDCC PLA2R1 PLAC9 PLD1 PLEKHA7 PLEKHB2 PLIN2 PLSCR1 PMEPA1 PMP22 PNKD PODNL1 POMGNT1 POR POSTN PPOX PPP3R1 PPP6R2 PPT2 PPTC7 PRDM8 PRDX2 PRELP PREX1 PROSER2 PRRX2 PRSS23 PRTFDC1 PTGER4 PTGFR PTPN14 PTPN2 PTPN22 PTPRD PTTG1IP PXDN PXYLP1 PYGL QTRT1 RAB13 RAB37 RAB38 RAMP1 RASSF4 RBM15 RBM24 RBM43 RBMS2 RBMX RBP4 RELL1 RELT RETREG2 RHEB RHOB RIMOC1 RNF14 RNF207 RRAS RSPRY1 RUNX1 S100A1 S100A2 S100A3 S100A4 S100A6 S100B SAA1 SAMD8 SBK3 SBNO1 SCARA3 SCIN SCPEP1 SDC3 SEC14L2 SELENOM SEMA3C SEMA6D SERINC5 SERPINA6 SH2D1B SH3BGRL3 SH3RF2 SH3TC2 SHC4 SHROOM3 SKIL SLC22A4 SLC25A12 SLC26A11 SLC2A6 SLC36A1 SLC3A2 SLC66A1 SLC6A6 SLC7A2 SLIT2 SLPI SMAD7 SMCR8 SMG8 SMOC1 SMPDL3A SMTN SMYD2 SNN SNRNP70 SOCS3 SOX17 SPAG9 SPTLC3 SQSTM1 SREBF2 SRGN SRPX2 STARD13 STEAP1 STEAP2 STEAP4 STK38L STON2 STS STX3 SUCO SULF1 SULF2 SULT1C4 SV2A SYDE1 SYNPO TADA3 TANC1 TANGO2 TAPBP TBL1X TCF7 TENT5A TENT5B TENT5C TGFBI TIMELESS TKT TLE5 TM4SF1 TMBIM1 TMEM129 TMEM132A TMEM140 TMEM200B TMEM38B TMSB10 TNC TNFRSF11B TNFRSF9 TNFSF10 TNFSF11 TNFSF13 TNFSF9 TNIK TNIP1 TOB1 TOMM7 TPM2 TRAF3IP2 TRAF3IP3 TRERF1 TRIM11 TRIM14 TRIOBP TSPAN32 TSPAN6 TUBB TUBGCP5 TXNIP TYMP UBE2O UCN2 USP31 USP53 UXS1 VCAN VCPIP1 VEZT VIM VPS18 WASHC2A WASHC2C WDR47 WDR54 WNK4 WNT5A WWP1 YOD1 YPEL2 ZBTB16 ZBTB2 ZBTB21 ZCCHC24 ZDHHC14 ZFP36 ZMYND8 ZNF274 ZNF469 ZNF622 ZNF662 ZNF703 ZNF827

Column: DataSheet10.XLSX-enhance_CL2_BS50vsBS50ANDCL2-Symbol
Caption: Click here for additional data file
Genes (122): ACOT9 ACSL4 ADAMTS5 AK3 AMDHD2 AMOTL2 ANGPT2 ARHGAP42 ARHGAP5 ARL8B ARRDC3 ATP6V0B ATP6V1C1 BAG3 BCL2L11 BOC C1RL CAV2 CBFA2T2 CD302 CDYL CNNM4 COL3A1 COL5A2 CP CTSC CYP26B1 DIP2B DPYSL2 DUSP6 EFEMP1 ENC1 FBXO9 FDPS FOXK1 FOXO1 FSTL1 FZD5 GADD45B GALNT9 GBP3 GLMP GPC1 GZF1 H2AC25 HAL HECW1 HMGCR IBSP IL17RB IL6 INPP5A INPP5F JAG2 JAK2 KCNE4 KIAA0040 KIAA0513 KIAA1217 KLHL21 LDLR LHFPL2 LPAR4 LRRC8A MAFG MAMLD1 MAN1A1 MARCHF3 MARCHF8 MGAT4B MN1 MOB3B MRPS24 MYO1B NDUFB1 NNMT NR1D1 NUPR1 PDCD5 PDE7B PDGFRA PEA15 PIP4P1 PITPNM2 PMP22 PNKD PXYLP1 RBM43 RETREG2 SCIN SEMA3C SH3TC2 SLC26A11 SLC3A2 SLC66A1 SLIT2 SMCR8 SMTN SNN SPAG9 STARD13 STK38L STX3 TANC1 TCF7 TIMELESS TM4SF1 TNFRSF9 TNFSF10 TOB1 TPM2 TRAF3IP3 TSPAN6 TXNIP USP31 USP53 VPS18 WASHC2A WASHC2C YPEL2 ZBTB16 ZNF469

Column: DataSheet5.XLSX-genes6hwo24h-Symbol
Caption: Click here for additional data file
Genes (994): A3GALT2 ABCA10 ABCC10 ABCC2 ABCC4 ABCC5 ABHD15 ABTB1 ABTB2 ACAA2 ACACB ACBD6 ACRBP ACSF2 ACTN2 ACTR5 ACVR1C ADAM8 ADAMTS1 ADAMTS17 ADAT1 ADCY10 ADCY7 ADCY9 ADM5 ADRA2A AFAP1L1 AGAP9 AGL AHDC1 AIMP2 AKAP1 AKAP17A ALB ALDH1B1 ALDH4A1 ALDH8A1 ALG10B ALKBH2 AMER1 AMH AMY2B ANKLE1 ANKRD10 ANKRD26 ANKRD34A AOC3 AP5S1 APC2 APEX1 ARFIP2 ARHGAP18 ARHGAP25 ARHGAP27 ARHGAP29 ARHGAP35 ARHGAP9 ARID5A ARL2BP ARL5B ARMC6 ARMC9 ARMCX3 ARPIN ARRDC3 ARSI ASB13 ASIC4 ASPRV1 ATL1 ATL3 ATOSB ATP13A2 ATP2B4 ATP8B4 ATR ATRN AVIL AZIN2 B3GALNT1 B3GALT4 B3GALT6 B3GALT9 B3GNT5 BAAT BAHCC1 BAIAP3 BATF BBC3 BBS5 BCL2 BEX2 BEX5 BFSP1 BHLHE40 BLOC1S5 BLTP1 BMF BMP6 BOP1 BSCL2 BTBD8 BTG3 BYSL BZW2 C11orf96 C13orf46 C14orf132 C17orf107 C17orf58 C17orf75 C1QTNF6 C1orf116 C1orf162 C1orf74 C20orf204 C2CD2 C2CD5 C2orf69 C9 C9orf152 CAB39 CABLES1 CACNA2D1 CALCOCO1 CARNMT1 CASD1 CASP10 CASP8 CASS4 CBARP CCDC141 CCDC154 CCDC163 CCDC17 CCDC62 CCDC89 CCN2 CCNA2 CCNP CD101 CDC42BPG CDC7 CDCA7L CDH24 CDIP1 CDK6 CDKN1C CEACAM19 CEBPB CENPP CENPQ CEP295 CEP43 CEP78 CETP CFAP157 CFAP43 CFP CHD2 CHD5 CHKB CHRNA10 CHRNE CHST1 CIMAP1C CITED2 CKAP2L CKB CLCF1 CLDN2 CLDN20 CMTM2 CMTM7 CNIH2 CNKSR2 COG3 COL10A1 COL20A1 COMMD4 COPG2 COX18 CPEB1 CPLX4 CPM CPOX CPPED1 CPT1B CREB5 CREBRF CRELD1 CRISPLD2 CROT CRTAM CRY1 CRYBG1 CRYGS CRYM CSKMT CSNK1E CSRNP1 CTBP2 CTPS1 CTTNBP2 CTU2 CYP1A1 CYP1B1 CYP27C1 CYP2D6 CYP7B1 CYSTM1 DACT1 DACT3 DAG1 DALRD3 DARS2 DCAF17 DCAF4 DCPS DCTPP1 DDAH1 DDAH2 DDX60 DEF6 DENND3 DENND5B DEPDC7 DGKI DHODH DHX37 DIMT1 DIS3L DLG4 DLL4 DLX3 DMGDH DNA2 DNAH10 DNAI4 DNAJB6 DNASE1 DNMT3A DOCK11 DOCK3 DOK3 DOK5 DOP1A DRC11L DSC3 DSP DTD2 DTX3L DUSP16 DUSP2 DUSP8 DYNLRB2 DYRK1B DYRK2 DYRK3 ECT2 EEF1E1 EEF2K EEF2KMT EFCAB8 EFNA2 EGLN2 EGLN3 EGR2 EHD3 EIF1B EIF2AK3 EIF2AK4 ELAC2 ELAPOR1 ELF3 ELF4 ELMO3 ENDOD1 ENPP4 ENTPD5 ENTREP1 EPHA4 EPOP EPPK1 ERBIN ERCC6 ERCC6L ERF ERLIN1 ERO1B ESAM ESRRB ETS1 EVA1C EVC EVPL EXT1 F11 FAABTP FAIM FAM110C FAM131A FAM13A FAM151B FAM156A FAM194C FAM209A FAM241B FAM43A FAM50B FAT4 FBXO27 FBXO32 FEN1 FERMT2 FERMT3 FES FGD4 FGF17 FHL3 FHOD3 FIGNL1 FITM2 FKTN FLT1 FOXA3 FOXD4L1 FOXM1 FOXN2 FPGT FRK FSCN3 FUT4 FZD4 GABRR2 GARIN1B GCM1 GCNA GDAP1 GEM GGA2 GIPR GK5 GLIS1 GLRX GNAL GNB4 GNPTAB GNRH1 GOLGA7B GPAM GPANK1 GPATCH4 GPBAR1 GPD1 GPD1L GPR135 GPR155 GPR176 GPR180 GPR75 GPR84 GPX7 GRAMD4 GRB10 GRIN2A GRIN2C GRIP1 GRK7 GRM2 GRTP1 GRWD1 GSC GSDMB GUCA1B GVQW3 GZMM H2BC5 H2BC8 H3C10 HACD4 HAGHL HCFC2 HCLS1 HDAC9 HDC HDIP1 HEATR1 HEATR3 HEATR4 HEATR6 HEG1 HEMK2 HENMT1 HFE HGH1 HIPK2 HIRIP3 HLA-DMA HLTF HNRNPR HOMER1 HOXA10 HPX HUNK HYAL2 ICAM5 IDO1 IER2 IER5 IFFO2 IFT56 IGF1 IGFALS IL13 IMP3 IMPACT ING1 ING4 INPP5J IPO11 IQCJ-SCHIP1 IQCN IRAK1BP1 IRF4 IRX5 ITGA5 ITGB7 ITPKC ITPRIP ITPRIPL2 JMJD1C JMJD6 JUNB KANK1 KBTBD6 KBTBD7 KCNA1 KCNAB3 KCND1 KCNK5 KDM6B KHDC4 KIAA1549 KICS2 KIF17 KIF20B KIF3A KIFC2 KLF10 KLHL3 KLKB1 KLRD1 KNOP1 KPNA7 LACC1 LANCL2 LAT2 LCLAT1 LCORL LDLRAD2 LEAP2 LEF1 LGALS3BP LGALSL LGR4 LHX4 LIN37 LIPA LMBR1L LNP1 LNPEP LONRF3 LOXL1 LPAR2 LPCAT1 LRFN1 LRIG1 LRIG3 LRIT3 LRP2BP LRRC37A3 LRRC56 LRRC58 LRRC66 LSMEM1 LTA LVRN LY6G5B LY6G6C LYRM1 LYSMD2 MAMLD1 MANEAL MARK1 MARS2 MAST2 MATCAP2 MATN4 MBLAC2 MBTPS2 MCM10 MCM4 MCM5 MCM6 MDGA1 MEAK7 MEF2D METTL1 METTL21A MFSD2B MGAM MID1 MITF MMACHC MMP25 MNMIP1 MOAP1 MPP2 MPV17L MPZ MRPL15 MRPL30 MSH2 MSH4 MSI1 MSL1 MSMO1 MTBP MTFR2 MTMR11 MTR MTSS2 MUC20 MUTYH MXD1 MYBPHL MYCBPAP MYH3 MYOM1 N4BP2L1 NAB2 NAP1L5 NAPEPLD NARS2 NBN NCEH1 NCOA7 NCR3LG1 NDUFA13 NECTIN2 NEDD4L NEURL1 NFATC2 NFIA NFIB NFKBID NFYA NIBAN3 NIN NIPAL1 NLN NLRP1 NOC3L NOD1 NOL4L NOL6 NOPCHAP1 NOTCH2 NOXRED1 NPAS1 NR4A2 NT5DC4 NTF3 NUDT14 NUDT15 NUDT17 NUDT18 NUFIP1 NUMBL NUP37 NUTM2B NXF1 NXN ONECUT2 OPA3 ORC1 OSBP OSGIN2 OTUD6B OVGP1 PAG1 PAK1IP1 PAQR6 PAQR9 PARP16 PARP9 PATL2 PATZ1 PBRM1 PCCB PCDHB11 PCDHB5 PCDHB8 PCDHGA2 PCDHGB5 PCF11 PDE4D PDE7A PDGFRL PDIK1L PDLIM3 PDZD2 PER1 PFAS PHACTR2 PHF13 PHF21A PHF23 PHLDB3 PIGA PIGM PIGW PIK3R1 PIK3R3 PIM3 PINX1 PIP4P1 PITPNM3 PKDREJ PKN3 PLAC8L1 PLCL2 PLEK2 PLEKHA6 PLEKHG2 PLEKHM1 PLEKHO1 PLEKHO2 PLK1 PNLDC1 PNMA8B PNPLA1 PNPLA3 PNPT1 POLR1A POLR1B POLR1F POLR3B POMK POU6F1 PPIL6 PPM1F PPM1L PPP1R10 PPP1R14C PPP1R15A PPP1R27 PPP1R3B PPP1R3C PPP1R3F PRDM11 PRDM15 PREB PRICKLE2 PRKCD PRKD2 PRKDC PRMT6 PRORP PRR12 PRR5L PRSS53 PSCA PSPN PTAFR PTGDR2 PTPN6 PTPRH PUDP PUM3 PUS1 PUS7L PUSL1 RAB43 RAB44 RAB4B RABAC1 RAD51AP1 RAPGEF4 RAPSN RARA RARB RASAL2 RASD2 RASGEF1A RASGEF1B RASGRP2 RASIP1 RASL10B RASSF2 RBBP6 RBL1 RBM33 RBM44 RBMXL1 RCL1 RCVRN REC8 REELD1 REM2 RFC3 RFC5 RFX3 RGL2 RHBDL1 RHOBTB1 RHOBTB2 RIOX2 RMDN3 RNASEH2B RNASEK RNF112 RNF133 RNF183 RNF26 ROCK2 RORA RPGRIP1L RPP40 RPS6KA4 RPUSD1 RRAD RRAGD RRP15 RRP1B RRS1 RSPH4A RTL10 RTL3 RTL5 RTN4IP1 RUVBL1 RWDD2A S100A14 S1PR1 SACK1G SAMD9 SAMD9L SATB1 SAV1 SAXO4 SBSPON SCUBE2 SDCBP2 SELPLG SEMA4G SEPTIN5 SERP1 SERPINA3 SERTAD1 SESN2 SETD6 SFT2D3 SFXN4 SGK2 SH2B2 SH3BP5 SH3TC1 SHISA3 SHOX2 SIRT7 SIX1 SLC16A9 SLC20A1 SLC25A34 SLC2A3 SLC30A4 SLC33A1 SLC35B4 SLC35D1 SLC39A10 SLC43A2 SLC45A2 SLC45A3 SLC46A1 SLC5A6 SLC68A1 SLC6A13 SLC6A16 SLC7A5 SLCO4A1 SLFNL1 SLITRK4 SLU7 SMAD3 SMARCB1 SMARCD3 SMC2 SNAI1 SNX30 SOCS5 SORBS1 SOWAHC SPAG5 SPATA1 SPATA7 SPATA9 SPDYA SPIN2B SPMIP6 SPRY4 SPTBN2 SRC SRD5A1 SRGAP1 SRGAP3 SRRD SSH1 ST3GAL6 ST6GALNAC4 ST6GALNAC6 STAC3 STARD8 STEAP1B STKLD1 STN1 STOML1 STX1A STX1B STX5 STYK1 SUV39H1 SVIL SYBU SYNDIG1L SYNE4 SYNGAP1 SYNJ2 SYNPO2 SYNPO2L SYPL2 SYVN1 TAF10 TAGLN TAMM41 TAP2 TAS1R3 TBC1D8 TBL1XR1 TCEAL5 TCEAL9 TCHP TCP11L2 TDP1 TEAD3 TEAD4 TECTA TEKT2 TEKT3 TEKTIP1 TET3 TEX22 TEX9 TFB1M TFEB TG TGIF1 THAP2 THBD THBS1 THEM6 THG1L THUMPD1 TLL2 TLR1 TLR10 TLR3 TLR4 TLR5 TMC4 TMEM131L TMEM168 TMEM171 TMEM225B TMEM250 TMEM253 TMEM39B TMEM88 TMEM97 TMOD2 TMOD3 TMOD4 TMPRSS4 TNFRSF19 TOGARAM2 TOM1 TOP1MT TPP2 TPPP3 TRABD2A TRAFD1 TRAM2 TRDMT1 TRIB3 TRIM47 TRIM5 TRIM65 TRIP13 TRMT2B TRUB1 TSC22D4 TSEN2 TSHZ3 TSPAN12 TSPAN15 TTC27 TTC31 TTF2 TTLL1 TTLL12 TUBB3 TUSC1 TWIST1 UBALD2 UBE2D4 UBTD1 UNC13D UNC5C UNC5CL URB1 URB2 USP12 USP13 USP24 USP49 UTP20 VASP VAV3 VRK1 VWA3A VWCE WDR19 WFIKKN1 WHRN WIPF3 WNT5B XBP1 XDH XIRP1 XPNPEP3 YJEFN3 YPEL2 YTHDC1 YY2 ZBTB14 ZBTB7B ZDHHC11 ZFHX4 ZFP36L2 ZFYVE1 ZFYVE16 ZMAT3 ZNF155 ZNF211 ZNF22 ZNF239 ZNF256 ZNF33B ZNF341 ZNF385D ZNF432 ZNF485 ZNF490 ZNF516 ZNF560 ZNF580 ZNF585B ZNF587B ZNF596 ZNF618 ZNF624 ZNF667 ZNF668 ZNF675 ZNF697 ZNF699 ZNF737 ZNF74 ZNF771 ZNF780B ZNF843 ZSWIM6 ZWINT

Column: DataSheet5.XLSX-opposite-Symbol
Caption: Click here for additional data file
Genes (41): ABCA9 ADM2 AGER ALKBH8 ANK3 APOL6 APOM ARL4D ARRDC4 CCDC112 CLEC2D DDIT4 DDX60L DEPP1 DNHD1 DUSP1 EGR1 EGR3 ENO2 FAAP24 IFITM10 KLHL35 MAP2K3 NDC1 NEXN PTGER3 PYROXD2 RDH10 SEC31B SGO2 SLC17A9 SLC25A29 SLC2A9 SLF1 SMOX TAGLN3 TGFB1 TIPARP TRANK1 WDR97 ZNF283

Column: DataSheet5.XLSX-6hvs24h-Symbol
Caption: Click here for additional data file
Genes (13): ALDH5A1 AMOTL2 CCL7 CDKN1A CLDN15 EML1 FOS GDF15 MEOX2 NEU1 PIM1 PXDN ZMYND8

Column: DataSheet5.XLSX-24hvs6h-Symbol
Caption: Click here for additional data file
Genes (155): ABCA13 ADAMTS6 ADD3 ANTXR2 AOX1 BACH2 BANP C1QTNF1 CAMK2B CAVIN3 CCDC8 CCDC80 CDC42EP3 CDH11 CGNL1 CITED4 COL11A1 COL15A1 COL3A1 CPA4 CPED1 CTDSP1 CX3CL1 CXCL1 CXCL2 CXCL3 CXCL5 CXCL6 DIO3 DNAJC25 DNAJC6 ENC1 EPHB2 EREG ERFE ESM1 ETFDH EVA1A EXTL1 FRMD6 FSTL1 FTH1 FTL FZD10 GBP3 GCLM GDF6 GLA GLDN GLMP GNG11 GNG2 GSR H1-0 H2BC12 H4C8 HIF1A HMGA2 HSPA6 HSPB8 HSPG2 HTRA3 ID2 IGFBP1 IGFBP4 IL1B IL1RN IL33R IL6 INHBA ITGA3 KCNQ3 KITLG LAMB1 LIN54 LNX1 LOXL3 LOXL4 LPP LRRC38 LTBP2 ME1 MGLL MMAB MN1 MRPS24 MRPS6 MT-ND3 MTMR7 MXRA5 NDP NHERF2 NHS NIPSNAP2 NQO1 NREP OSGIN1 P3H2 PCDH1 PCSK1 PDCD1LG2 PDGFD PDK4 PGD PID1 PLD1 PLIN2 PPL PSD4 PTX3 PYGB RAD9A RAMP1 RBM12B RBM24 RGS16 RSPO3 SAMD5 SCUBE3 SEMA3C SEMA6D SLC13A3 SLC2A6 SLC39A14 SLC3A2 SLC6A6 SNED1 SNRNP48 SQSTM1 STEAP1 STEAP3 STS SULF1 SYDE1 SYNC TDP2 TLR2 TNC TNFAIP3 TNFRSF12A TNFSF11 TNFSF9 TNXB TPM1 TRERF1 TRIM16 TRPM8 TXN TXNRD1 UGDH VCAN WNT5A ZFAND2A ZNF274 ZNF469

Column: DataSheet8.DOCX-1-Symbol
Caption: Click here for additional data file
Genes (111): ADGRE5 ADM ADORA1 ADORA2A AFAP1L2 AGER AOC3 AXL BDKRB1 BDKRB2 BMP2 C3 C3AR1 C4A C4B C5AR1 CCL2 CCL20 CCL3 CCL4 CCL7 CD14 CD44 CHI3L1 CHST2 CMKLR1 CSF1 CX3CL1 CXCL1 CXCL10 CXCL2 CXCL3 CXCL5 CXCL6 CXCL8 CYBA EPHA2 FSTL1 GGT5 GPR68 GSDMD HDAC4 HSPG2 HYAL1 IGFBP4 IL16 IL17RB IL17RC IL17RE IL1A IL1B IL1RN IL32 IL34 IL36B IL36G IL36RN IL6 IRAK2 ITGB2 LACC1 LOXL3 LTB4R LYZ MAP2K3 MGLL MIF MSMP NFATC4 NFKB1 NFKBIZ NOS2 PIK3CD PLA2G2A PLGRKT POSTN PRDX5 PSTPIP1 PTGER2 PTGER4 PTGFR PTGIR PTGS1 PTGS2 PTX3 PYCARD RELB S100A9 SCUBE1 SELE SEMA7A SERPINA3 SLC11A1 SPP1 STAB1 TCIRG1 TGFB1 TICAM1 TLR2 TNF TNFAIP3 TNFAIP6 TNFRSF1B TNFSF10 TNFSF4 TNIP1 TRAF3IP2 TRIL TRPV1 VNN1 ZC3H12A

Column: DataSheet8.DOCX-2-Symbol
Caption: Click here for additional data file
Genes (27): ADAMTS1 ADAMTS10 ADAMTS2 ADAMTS3 ADAMTS4 ADAMTS5 ADAMTS9 ADAMTSL4 CTSC CTSS HTRA1 HTRA3 MMP1 MMP10 MMP12 MMP13 MMP14 MMP2 MMP3 SERPINA1 SERPINA3 SERPINA5 SERPINB1 SERPINE2 SERPING1 TIMP2 TIMP3

Column: DataSheet8.DOCX-3-Symbol
Caption: Click here for additional data file
Genes (109): ABI3BP ACAN AEBP1 AGRN ANGPT2 ANGPTL2 ANGPTL4 ANXA11 ASPN BGN CCN1 CCN3 CDH13 CILP COL11A1 COL11A2 COL12A1 COL14A1 COL15A1 COL16A1 COL18A1 COL1A1 COL1A2 COL27A1 COL2A1 COL3A1 COL5A1 COL5A2 COL5A3 COL6A1 COL6A2 COL6A3 COL9A1 COL9A2 CSPG4 CTHRC1 DCN EDIL3 EFEMP1 EFEMP2 F13A1 FBLN5 FBN1 FBN2 FGF1 FGF10 FN1 GDF10 GPC1 GPC4 GPC6 GREM1 HAPLN1 HSPG2 IBSP ICAM1 IGFBP7 LAMA1 LAMA4 LAMB1 LAMB2 LAMB3 LAMC2 LGALS1 LOXL2 LRRC15 LTBP1 LTBP2 LTBP3 LUM MATN3 MXRA7 NDP NID2 OGN OMD PCOLCE PLSCR1 PODNL1 PRELP PRG4 PXDN SCARA3 SDC3 SEMA3B SEMA7A SFRP1 SLPI SMOC2 SNORC SPON1 SRPX2 SSC5D TGFB1 TGFB1I1 TGFB2 TGFB3 TGFBI TGFBR2 TGM2 THBS2 THBS3 THBS4 THSD4 TNC TNXB VCAN WNT5A WNT5B
